Paper: PMC10997762
Gene lists read by software from the paper's tables and supplementary files (Rummagene). Names were converted to human gene symbols, whatever the organism studied; row order is not kept.

Column: 41598_2024_57515_MOESM2_ESM.xls-cleaned_mutation-Hugo_Symbol
Genes (69): RBM10, BRCA1, CDKN2A, CTNNB1, PTEN, BCOR, CTCF, ROS1, KMT2A, CREBBP, ERCC2, KRAS, NF1, BIRC3, SPEN, PTCH1, CDK12, TET1, EPCAM, ERBB3, NOTCH1, STAG2, ZRSR2, MSH3, MUTYH, SMO, FBXW7, BRIP1, PIK3R1, ARID1A, BRCA2, RB1, DIS3, SETD2, CHEK2, CDH1, MSH6, AMER1, PRKN, ATR, CASP8, U2AF1, NOTCH4, SMARCA4, PTPRS, PIK3CB, ACVR1, GNAS, PIK3CA, TP53, RAD21, BCORL1, ERCC1, FOXA1, ATM, DDR2, RNF43, ATRX, FAT1, MSH2, STK11, RAD52, ARID1B, NCOR1, SOX9, NFE2L2, MGA, EP300, NF2
